Gene lists read by software from the paper's tables and supplementary files (Rummagene). Names were converted to human gene symbols, whatever the organism studied; row order is not kept.

Genes (6): ST3GAL4, ST8SIA4, MGAT5, RPLP0, FUT8, ST6GAL1
Column: fimmu-16-1633344.nxml-Table_2-Gene_abbreviation

Genes (8): MGAT1, MAN1A2, MAN1A1, RPLP0, MGAT2, MAN2A2, B4GALT1, MAN2A1
Column: fimmu-16-1633344.nxml-Table_3-Gene_abbreviation

Paper: PMC12477247
